Paper: PMC9911759
Source: Rummagene, which extracts columns of genes from supplementary tables. Genes are given as human symbols even where the study used another organism, and not in the table's order.

Column: 41467_2023_35932_MOESM4_ESM.xlsx-fig8A-gene_name
Genes (46): ABCE1, ABCF1, AIMP1, AIMP2, COPS5, EIF2A, EIF2B1, EIF2B2, EIF2B3, EIF2B5, EIF3C, EIF3D, EIF3G, EIF3K, EIF4G2, ELOF1, HARS1, HBS1L, IARS1, KARS1, KGD4, LARS1, MRPL13, MRPL16, MRPL28, MRPL41, MRPL55, MRPS18A, MRPS34, MRPS7, MRPS9, NARS1, PAIP2, PELO, RPL13, RPL18A, RPL27A, RPS11, RPS13, RPS16, RPS2, RPS23, RPS25, RWDD1, WARS1, ZC3H15

Column: 41467_2023_35932_MOESM4_ESM.xlsx-figS10C-gene_name
Genes (31): AEN, APAF1, BAX, BBC3, BTG2, CCNG1, CDKN1A, DDB2, DRAM1, FAS, FDXR, FUCA1, GADD45A, GLS2, MDM2, PANK1, PCNA, PERP, PMAIP1, POLH, PPM1D, PRKAB1, RRM2B, SESN1, SESN2, SFN, SUSD6, TIGAR, TRAF4, TRIAP1, XPC
